Gene lists read by software from the paper's tables and supplementary files (Rummagene). Names were converted to human gene symbols, whatever the organism studied; row order is not kept.

Genes (6): DPP4, GLP1R, INSR, KCNJ11, PPARG, SLC5A2
Column: sj-xlsx-2-alr-10.1177_25424823251359579.xlsx-SuppTable2-Supplemental_Table_2_SMR_association_of_the_expression_of_anti-diabetic_drugs_gene_with_EOAD_and_LOAD; sj-xlsx-2-alr-10.1177_25424823251359579.xlsx-SuppTable2-Unnamed_3

Paper: PMC12280270
